Source: Rummagene, which extracts columns of genes from supplementary tables. Genes are given as human symbols even where the study used another organism, and not in the table's order.

Genes (98): IRGQ, KAT7, ABAT, BORCS8, TRAPPC2, ZNF575, XYLT2, PALM3, MPND, EPN1, VPS53, RTL8B, ST13, NOP56, CBLN4, MEGF8, LOC122526780, PRR14L, RNF152, KCNK15, BBS4, CPNE7, MIS18A, PIGT, ASMTL, ABHD8, GARIN5A, VAPB, NRIP1, LRRC57, PLCB1, SHC2, ZNF780A, KIAA0753, CACNA1G, TUBG2, BTBD2, METTL22, ASGR1, MED9, UBL4A, ZNF714, SMG8, TUBA8, NUP88, ATP6AP1, FTSJ1, MEIS3, HAS1, SPHK2, MAP3K10, B9D1, DDX28, ZNF280B, GRP, RAB9B, IDS, SYTL5, CDH2, OCRL, ATCAY, DGCR6, UBE2S, XRCC1, DACT3, GEMIN4, CABYR, RPGRIP1L, FKRP, HEXIM1, SNPH, SLC35D4, TOMM40, HPRT1, KPNB1, ZNF830, KLK5, SLC2A11, VSTM2L, LANCL3, ZSWIM9, MMD, TMUB2, KATNB1, TK1, ADGRL1, DOK4, OPRL1, ZNF587B, GATD3, PDYN, RASL10A, DLGAP4, ZNF559-ZNF177, ADAMTS10, PIN1, PCP4, BBC3
Column: elife-70779-fig8-data2.xlsx-Raw_enrichment_results-Unnamed_1818
Caption: of the adjusted p-value of each term. See also Figure 8—source data 1 and **Figure 8—source data 2**  Enrichment results of the genes in the consensus module (colored ‘turquoise’)

Genes (98): STK35, NOG, ZNF521, SYNJ1, LIG3, HEXIM2, KATNB1, DDX3Y, RMC1, TMEM143, CFAP410, DBP, ZSCAN5B, EPN3, RTL8B, ESRP2, WFDC2, ANKEF1, LOC122526780, ADORA2A, G6PD, CASK, PRDM15, AP3D1, RNF152, SHFL, TTI1, GEMIN4, DLG4, AP1B1, DDA1, RPAIN, CLTCL1, GNAS, ATXN7L3, TNFRSF11A, TMEM191B, ZNF628, RTL8C, TMEM186, ZNF615, ZNF562, CA10, USB1, YWHAH, SLC1A6, HCN2, ZNF45, GDI1, TBKBP1, RIMS4, ZNF317, XK, ZCCHC18, AP1S2, AURKA, CLPTM1, SPATA2L, FTO, ZNF814, TTC9B, ASMT, MED31, CCR10, B4GALT6, NDRG3, HAUS2, XRCC1, RAI1, LYPD5, HSFX1, CNFN, PRKACA, PTPRA, GDPD1, RSPH14, PGS1, NMRK2, PORCN, LRRC4B, UTP14A, MEIS3, NPAS1, HCN4, KLK7, ABAT, ITGA3, ZC3H7B, SLC8A2, ZNF493, TM6SF2, LOC102724200, STRN4, UBXN6, SIRPB1, RNF112, USP25, GLOD4
Column: elife-70779-fig8-data2.xlsx-Raw_enrichment_results-Unnamed_1819
Caption: of the adjusted p-value of each term. See also Figure 8—source data 1 and **Figure 8—source data 2**  Enrichment results of the genes in the consensus module (colored ‘turquoise’)

Genes (98): CDH7, SYAP1, YWHAB, DYNLT3, SNAP25, ZNF208, SEPTIN5, SYT3, TIMP2, NPTN, MED31, YPEL2, BBC3, DGKE, PHLDB3, DSN1, PLA2G15, ARSF, MRM3, TFF3, SEMA6B, SIRPA, ANGPTL6, SLC8A2, PITPNM3, YBX2, KLK10, SUMO3, KPTN, RAD51D, PWWP3B, TOM1L1, SYN3, GEMIN7, GLOD4, SLC1A6, FANCA, NOP56, SLC47A1, JSRP1, CCNP, YJEFN3, CSTF1, PDK2, MAMLD1, CTSA, CES5A, ZSCAN1, TMEM62, PPP2R1A, C17orf100, ZSCAN5A, TOM1L2, CNTNAP1, SMIM10L2B, NCAM2, DKC1, KRABD4, TAF4B, TEF, CACNA1G, MRPL10, EBP, ANKRD29, EDN3, LOC102724594, ZNF222, IFNAR1, STS, PIN1, SLC32A1, OR7D2, GTPBP3, GNAO1, IRGQ, GNAZ, MMP15, CCDC106, POLRMT, PMM2, IKBKG, FKRP, FMNL1, SYNGR4, CA11, TMEM186, AKAP8, RUNDC3A, USB1, SLC25A14, UPB1, NEFH, TNFRSF11A, UTY, ASXL3, DGCR6, EEF2, GNRH2
Column: elife-70779-fig8-data2.xlsx-Raw_enrichment_results-Unnamed_1820
Caption: of the adjusted p-value of each term. See also Figure 8—source data 1 and **Figure 8—source data 2**  Enrichment results of the genes in the consensus module (colored ‘turquoise’)

Genes (98): CFAP20, SHROOM2, STK26, SLC9A7, NEURL4, MRM3, GNAO1, AKAP10, DHX40, SPIRE2, ZSCAN18, FUT1, SLC7A6, USP7, DKC1, FGF22, KPTN, THOC5, LINGO3, MAP3K14, CD276, ZNF575, KIAA0753, ACTR5, MAPRE2, ICAM5, TIMM22, NPAS1, BLCAP, SLX9, ZNF582, CCNDBP1, MEIS3, BCR, GRIN2D, MMP15, TIPE1, RNF128, NLGN4X, HAS1, CDH7, AP2B1, ZNF285, WIZ, GRK3, PTPRA, ZNF426, MPP1, PPP1R37, ZBTB7A, AKAP8, UNC13A, AKAP1, REPS2, APP, ZNF335, PMM2, CABYR, SAMD14, NSDHL, SLC37A1, PBX4, TMX3, GID4, GNB1L, ZNF610, PDYN, KLK7, NRIP1, KCTD1, ASGR1, CANT1, DGCR2, ZNF681, KCNS1, MEIOC, ISM1, FAM209B, SYTL5, SMIM10L2A, TBC1D25, LSM14B, AVP, C17orf100, EPN1, NAPA, AMFR, SHFL, CSDC2, LARGE1, ZNF223, CA10, PLD3, DNAJC28, COX11, BECN1, KCNN4, SP6
Column: elife-70779-fig8-data2.xlsx-Raw_enrichment_results-Unnamed_1821
Caption: of the adjusted p-value of each term. See also Figure 8—source data 1 and **Figure 8—source data 2**  Enrichment results of the genes in the consensus module (colored ‘turquoise’)

Genes (101): ADARB1, USP22, NUDT21, SLC8A2, WDR4, KCNJ14, ZNF534, GNG7, ZNF541, DLG4, USP7, DHDH, HS6ST2, ACSL4, CBX8, PPP1R16B, TMX3, TMPRSS9, XRCC1, PLPPR3, TIMM22, CDH2, SEZ6L, RTL10, PTPRS, PNPO, TASP1, CRK, HAPSTR1, LYPD5, CFAP20, CDK16, RAE1, ADAMTS5, STS, ZNF329, KLK10, NIPSNAP1, CREB3L3, WFDC2, DESI1, ANGPTL6, PPP1R9B, GART, USP25, ZNF235, NAPA, PNMA3, CASK, BRCC3, UBOX5, INSYN1, SLC12A5, PCSK1N, MAP1S, ZSCAN5B, ZNF493, INO80C, ZNF521, SS18L1, MSL3, PRMT7, AP1M1, KPTN, SPTBN4, EPX, CLTC, STK35, CLTCL1, TCF25, ZGLP1, HIPK4, ZNF667, TNK1, LOC122526780, SLC9A6, VPREB3, TOM1L1, FGF13, CRHR1, PIN1, PTGES3L, WIZ, ZNF229, BLOC1S3, VSTM2B, DOK6, NHS, NNAT, MPP1, RASL10B, TOM1, AMFR, DBF4B, GNRH2, CSNK2A2, HLF, ZNF649, ASGR1, ZSCAN29, DRG2
Column: elife-70779-fig8-data2.xlsx-Raw_enrichment_results-Unnamed_1822
Caption: of the adjusted p-value of each term. See also Figure 8—source data 1 and **Figure 8—source data 2**  Enrichment results of the genes in the consensus module (colored ‘turquoise’)

Genes (100): ZNF845, GRIN2A, ALKBH5, TUBGCP4, NF2, IGLON5, ZNF180, ICAM5, ABR, GINS3, NLGN2, RAI2, MCF2, LHB, SAFB, ZNF233, CBX4, HEMK2, ZNF615, C19orf12, ADAM11, RUNDC1, KCNJ12, DIRAS1, ZFP92, NAPA, KCNN1, COX11, SMPD3, STOML1, EPS15L1, ASPHD2, PTRH2, B4GALT6, SREBF2, MC1R, MMD, AVP, TAF4B, XYLT2, TMC2, RASD2, RAB39B, CCL3, GPC3, ZNF41, PIM2, KRABD4, CABIN1, ZNF675, ACOT8, PRPS2, DOK6, YBX2, CYTH2, FDX2, CDH22, SPTBN4, SHFL, SHROOM2, ZSWIM9, SACK1D, CHODL, SEPTIN5, SLC5A3, VSTM2L, SLC43A2, DLG4, NFE2L1, FASTKD5, PAK3, ZSCAN5A, MTMR4, ZNF222, CSNK2A2, HRH3, FGF13, MED31, SPPL2C, ZNF544, AZU1, HAPSTR1, ARVCF, RTTN, BRCC3, PCBP3, EXOC3L2, NDUFAF5, SHD, MYO15A, IRGQ, ZFP28, SLC39A6, LTBP4, OGFOD1, GNG7, PMEPA1, AP1M1, NUDT21, PKNOX1
Column: elife-70779-fig8-data2.xlsx-Raw_enrichment_results-Unnamed_1823
Caption: of the adjusted p-value of each term. See also Figure 8—source data 1 and **Figure 8—source data 2**  Enrichment results of the genes in the consensus module (colored ‘turquoise’)

Genes (97): CRK, PPP2R1A, MOCOS, GNAS, ZNF582, CACNA1G, SLC35E1, UBE2Z, ZNF726, ATP2B3, CCNE1, ARL17A, TP53BP1, UBXN6, PPM1E, RAB39B, TMLHE, SLC35G6, LZTS3, CA4, MARK4, HAS1, LTBP4, RWDD2B, CABP7, CLCN4, SYN1, NDRG4, PDE4A, ANGPTL6, MYADM, SLC9A7, ZGLP1, RBFOX2, ZNF285, TP53RK, ALKBH5, TANGO2, EPS15L1, COL6A1, TMEM143, NUMBL, PIK3R2, OTUD5, CABLES2, AP1S2, LMTK3, ZFP90, ZNF235, ZNF541, CBLN2, TTI1, GGNBP2, THOP1, NEURL4, TOP1, MOSPD1, TUBB3, U2AF1, KCNN4, C17orf100, MIEF2, NCAM2, NOS2, YBX2, RTTN, GRIN2A, UPB1, KCTD1, PVR, LIN7B, EFTUD2, OGFOD1, LONP1, SCML2, ISLR2, GINS3, MED16, SLITRK4, GNB1L, TBC1D16, HLF, SMIM17, NUP93, ATF7IP2, VAT1, GAREM1, MN1, DOP1B, ERVK3-1, NOG, ZSWIM3, DCX, NOP56, MACROD2, RILP, TNFRSF13C
Column: elife-70779-fig8-data2.xlsx-Raw_enrichment_results-Unnamed_1824
Caption: of the adjusted p-value of each term. See also Figure 8—source data 1 and **Figure 8—source data 2**  Enrichment results of the genes in the consensus module (colored ‘turquoise’)

Genes (98): CDKN2D, PRKCG, NLGN2, ICAM5, ZSCAN22, LYPD5, ASGR1, MIEF2, DHRS11, PCNT, ELK1, RTL8B, NEURL4, C19orf73, DGKE, GID8, ZSWIM9, TSHZ3, DDRGK1, TIPE1, GOT2, ZNF610, ASXL3, CDH3, R3HDM4, APPBP2, ATF7IP2, PNCK, SGSH, APP, CDKL5, ERCC2, DEF8, FDX2, PTPRT, NUP93, SULT2B1, NLK, ZNF615, NDRG4, B4GALT6, CCNE1, NUMBL, EDN3, ARL2BP, FOXRED2, MAP1A, PITPNB, MSL3, TOMM40, SPRY3, CCDC120, CCDC157, SLC43A2, RAB3A, SLC32A1, RBBP7, CTSA, TEKT5, FHOD3, RRP1B, PEG3, SLC35E1, IDS, NMT1, EGLN2, NETO1, SEPTIN3, NSF, CA10, CCT8, CBLN2, MLLT1, CYP1A1, USP11, PHOSPHO1, TRIM37, PTPRA, ZNF667, SGSM1, ZNF233, RTL10, AFF2, TMLHE, CCDC188, TVP23B, IL13RA2, NBR1, POLR2A, ZNF554, MED26, CHAF1B, SULF2, MMD, RPA1, SYNGR4, ZNF229, BFSP1
Column: elife-70779-fig8-data2.xlsx-Raw_enrichment_results-Unnamed_1825
Caption: of the adjusted p-value of each term. See also Figure 8—source data 1 and **Figure 8—source data 2**  Enrichment results of the genes in the consensus module (colored ‘turquoise’)

Genes (97): PDXK, ZNF57, TSHZ3, YBX2, ZFY, TNK1, IL17RA, CIAPIN1, NXPH3, CACNG8, LSM14B, CHRNA4, ZNF528, TMEM143, ANKRD27, PTPRS, GOT2, TVP23A, ZNF180, CDH8, B9D2, ZNF584, PTGR3, TMEM97, GRIN2D, TOM1L1, IDS, RBBP9, NOL4, ACTR5, CELF4, MRM1, KLHL13, PPP2R1A, ZNF335, ZNF229, ARL4D, TMEM38A, ZNF749, PDE4A, ZNF223, PDHA1, REPS2, GNRH2, TCF20, SLC26A11, SLC35G6, GRIK1, SACK1G, SLC9A6, EGLN2, TMEM185A, ZGLP1, TVP23B, AKAP1, DNAAF9, ZNF41, PPFIA3, BCAS3, DNASE1L1, SPRY3, ZNF630, WDR45, POLR2E, SMG8, TEKT5, ARL2BP, SRSF6, SENP3, KCNJ14, ARVCF, MED26, PPIP5K1, PDE4C, CLPTM1, TANGO6, ADAMTS5, RILP, FRMPD4, GRK3, PSPN, DGKE, CARM1, SIM2, ZFP28, SPHK2, KCNB1, LMAN1L, POLR1G, NETO1, HEXIM1, RNF215, RTN4R, CACNG2, WNT3, RTN4RL1, XBP1
Column: elife-70779-fig8-data2.xlsx-Raw_enrichment_results-Unnamed_1826
Caption: of the adjusted p-value of each term. See also Figure 8—source data 1 and **Figure 8—source data 2**  Enrichment results of the genes in the consensus module (colored ‘turquoise’)

Genes (96): TMEM121B, ATRN, ATP1A3, B9D1, SAFB, EPX, HEXIM2, B9D2, WDR44, HAS3, KCNQ2, SSBP4, YIPF2, GDPD1, SH3KBP1, RPRML, ZFY, MAGIX, ZNF28, ZNF74, MAPRE2, CDH8, PRMT1, RPA1, NEURL4, MBOAT7, GEMIN7, COX11, SACK1G, FXR2, SEC23B, PPP1R16B, ZNF470, SETBP1, PVR, PVALB, AKAP1, HLCS, TIAM1, RRP7A, GALR1, NHS, HEMK2, CBARP, SEC14L4, SLC12A5, BEAN1, TMEM38A, CRB3, DUSP3, NLGN2, FDX2, GATD3, FTSJ1, ZNF610, DBNDD1, SYN1, FOSB, TANGO2, POLR2A, SPOP, DPH1, SS18L1, KREMEN1, TMEM185A, ZNF77, FHL1, VN1R1, ACACA, ATP6AP1, TVP23A, TDRD12, SIN3B, VMA12, PTGR3, DBP, PTGIS, CDKN2D, ENDOV, TOMM40, CYTH2, METTL2A, ZNF132, TOX2, CKMT1B, POLR2C, ANKRD27, SYNGR4, AVP, CX3CL1, PRPS2, HSFX1, ZNF285, SEZ6L, CLEC16A, CPLX3
Column: elife-70779-fig8-data2.xlsx-Raw_enrichment_results-Unnamed_1827
Caption: of the adjusted p-value of each term. See also Figure 8—source data 1 and **Figure 8—source data 2**  Enrichment results of the genes in the consensus module (colored ‘turquoise’)

Genes (96): KPNB1, ELL, ARK2N, SACK1D, INO80C, PITPNB, RWDD2B, DOK4, CARM1, PORCN, SLC35G6, YPEL2, ZNF468, KCTD17, NPTX1, ZCCHC12, LMTK3, HSD11B1L, SENP3, SGSM2, B4GALT5, GALR1, PPP1R37, MAP7D2, TUBB4A, TLK2, EEF1A2, TOMM40, CD99L2, ZNF28, EFNA2, FGF13, FITM2, SLC35E4, MPP3, KCNG2, CDH22, TLE5, ZNF416, PEX26, UBOX5, FMNL1, TADA2A, LENG9, CLEC16A, ADISSP, DDX3Y, RTN4RL1, SYP, TSPOAP1, SMIM17, RMI2, TIMM29, GRIN2D, CHTF8, NLGN2, CLPTM1, CMTM1, PACSIN2, DOC2B, RAI2, SLC47A1, SCARF2, BEAN1, MAMLD1, ELK1, ULK3, RASL10A, CCDC188, MTMR4, FAM117A, CIAPIN1, EFNB3, ATP1A3, TRAPPC2, GPATCH1, GDI1, OCEL1, FAAP24, ZNF324B, STRC, RTN2, AIRE, ZNF574, DYRK1A, SLC24A3, SARM1, CA11, CPT1C, HRH3, CDKN2D, URB1, HLF, SIN3B, B9D1, ZNF229
Column: elife-70779-fig8-data2.xlsx-Raw_enrichment_results-Unnamed_1828
Caption: of the adjusted p-value of each term. See also Figure 8—source data 1 and **Figure 8—source data 2**  Enrichment results of the genes in the consensus module (colored ‘turquoise’)

Genes (94): ZNF324, MAP3K14, SLC66A2, TMPRSS6, ZNF473, DEDD2, LONP1, MNT, CABLES2, BABAM1, KCNJ14, UNC119, SULT2B1, FAM219B, AP1B1, CFAP410, DDX3Y, DHX40, SNN, UTY, MMD, EIF1AX, SMARCA4, OPA3, RPH3AL, TP53RK, KCNG2, OSBP2, AKAP10, PPP1R3F, REX1BD, FXR2, GNA11, CYB561, XBP1, STMN3, DPH1, DUSP14, CD99L2, PVR, POLR2C, TCP10L, SCML2, ARK2C, SPATA2, CARM1, NLRP2, PWWP3A, KCNAB3, TNFSF9, TBKBP1, OCEL1, RNF112, PCP4, ZNF574, SLC39A6, WDR88, KATNB1, CKMT1A, ZNF468, POLR2A, TUBA8, NAA20, TTPAL, FASTKD5, TTLL1, ZNF530, FTSJ1, FUT1, RTN4R, TOP1, CDC25B, PPM1E, GEMIN7, UTP4, KAT7, PNMA3, CLTRN, CMTM1, ZNF835, TIAM1, LSM12, CYTH2, ZNF331, TBC1D25, MCF2, UBL4A, KLHL22, PGRMC1, RMI2, NKPD1, YIPF2, RPTOR, CMTM4
Column: elife-70779-fig8-data2.xlsx-Raw_enrichment_results-Unnamed_1829
Caption: of the adjusted p-value of each term. See also Figure 8—source data 1 and **Figure 8—source data 2**  Enrichment results of the genes in the consensus module (colored ‘turquoise’)

Genes (96): PTPRT, ZBTB45, ZNF181, CLTC, ELFN2, G6PC3, ZNF845, HUNK, UTY, BAIAP2, SPC24, MYADM, PI4KA, PRDM15, ABHD8, RPP25, CELF5, SENP3, USP22, USP27X, KCNC3, LRP3, CYTH2, NEFH, CA7, CNKSR2, ITGA3, NOG, LZTS3, DEDD2, ALOX12B, KCNB1, RDH13, AP1S2, TBC1D3L, STEEP1, PAFAH1B1, LMTK3, CMTM4, TOMM40, SLC66A2, CRHR1, YIPF2, GID8, LDOC1, TXNDC11, DOK4, TMSB4Y, KCNK15, PNMA6A, SNN, DNAJC5, NSDHL, SLC47A1, PORCN, BLOC1S3, SGSM2, PCSK1N, INPP5J, PANK2, MRPL10, SPHK2, USB1, SHBG, ZNF551, DNAJC28, ST8SIA5, LIAT1, QPCTL, CFAP61, TMEM59L, AP5S1, ZNF74, TULP2, TMEM191B, MCOLN1, BCAS4, TTLL12, APC2, MLLT1, ACE, KREMEN1, MOCOS, NIP7, TIMM29, PIGS, ZNF304, TRPM2, G6PD, WDR76, PPP1R37, ZNF526, BABAM1, RBFA, TRIM37, CDKL5
Column: elife-70779-fig8-data2.xlsx-Raw_enrichment_results-Unnamed_1830
Caption: of the adjusted p-value of each term. See also Figure 8—source data 1 and **Figure 8—source data 2**  Enrichment results of the genes in the consensus module (colored ‘turquoise’)

Genes (95): B4GALT5, SMARCA4, MIS18A, MYADM, FXYD7, DRG1, KCNJ12, GPR179, EXOC3L2, HDHD2, PDXP, EPS8L1, EFNB3, RAB3D, GSK3A, RASL10A, AKAP10, ZNF749, SCARF2, DGKE, ZCCHC3, LHB, DBP, RNF113A, NKPD1, HDAC5, LMTK3, GPI, PVALEF, SP6, VPS53, TRIM69, MPPED1, CLPTM1, ADNP, DMWD, SCAMP5, SMG8, ABHD8, ADNP2, PNMA3, SLC37A1, RNF24, AFF2, THOC5, SERPIND1, FZR1, RRAD, CA7, SRSF6, KATNB1, ZNF526, GART, KLHL26, PLK5, CLEC4G, MNT, TXNDC11, FXR2, ATP2B3, KCNH6, DDRGK1, PRKCG, MMP15, GARIN5A, TMED6, ALDOC, CHRNA4, DGCR6, TMSB4Y, RBFA, PANK2, SLC35A2, RAP1GAP2, CLCN5, RIMS4, PTRH2, SYAP1, DDA1, FHOD3, ZC3H7A, ZNF512B, SAMD14, RS1, IKBKG, KLHL34, MARK4, INSM1, SUMO3, SPHK2, TBC1D25, HES7, ZNF154, SLC25A41, MAPT
Column: elife-70779-fig8-data2.xlsx-Raw_enrichment_results-Unnamed_1831
Caption: of the adjusted p-value of each term. See also Figure 8—source data 1 and **Figure 8—source data 2**  Enrichment results of the genes in the consensus module (colored ‘turquoise’)

Genes (95): WDR4, SLC25A23, DBP, DDA1, ARL17A, DKC1, REXO1, GDPD1, PRR36, GTPBP3, ASPDH, PNPO, SNAP29, PNCK, PNMA6A, CHD3, NLGN4Y, ZC3H7A, SLC5A3, PLPPR2, NAPB, TOX2, MARK4, CCDC47, ZNF772, SOCS7, SPATA2, GSPT1, MFSD12, TMEM255A, PRKCG, GEMIN4, NUDT10, SULT2B1, RBBP7, NRSN2, SLX9, PDHA1, DMKN, SORD, CELF4, CA4, YWHAB, WDR13, PIM2, BLOC1S3, NF2, GEMIN7, GSK3A, SHBG, CIC, PPP1R12C, C2CD4C, DNAAF9, MYPOP, SAMD10, P2RX5, AKAP1, IDS, SULT4A1, LIN7B, FBXO22, RRAD, FAM222B, ADRA1D, USP22, PDCD2L, NEFH, ZNF671, TERF2, EIF4ENIF1, CES3, RAP1GAP2, VAMP2, MOCS3, DGCR2, NOS2, CRTC1, KLHL22, FSCN2, CA11, CACNG7, CFAP20, KCNQ2, CTIF, PPP1R9B, USB1, ERCC2, GCAT, RNF24, PTCHD1, ADNP2, SPC24, URB1, HROB
Column: elife-70779-fig8-data2.xlsx-Raw_enrichment_results-Unnamed_1832
Caption: of the adjusted p-value of each term. See also Figure 8—source data 1 and **Figure 8—source data 2**  Enrichment results of the genes in the consensus module (colored ‘turquoise’)

Genes (96): EPOP, PRNP, ADRA1D, C1GALT1C1, DYM, RAB3D, TRIB3, EXOC3L2, RSL1D1, YPEL2, NIPSNAP1, HSFX1, NSF, GH1, PISD, SHC2, LRRC4B, OTUD5, ADISSP, TOMM34, METTL2A, ELAVL3, GTPBP3, TGFBR3L, CAMKK1, P2RX6, PDZD4, EEF1A2, KCNAB3, TMEM266, CA11, CES4A, TCEA2, C2CD4C, SPHK2, P2RX5, RIT2, SHISA9, HOMER3, ZNF416, CES3, PDK3, BCAS4, CIC, PFAS, BRCC3, KLF16, RAI2, SYT4, PKNOX1, SYT5, C19orf73, EFNB3, GDAP1L1, POLR1G, ERCC2, EPX, ADARB1, NLK, FLOT2, NFE2L1, UPK1A, GALR3, ZNF587B, NOB1, SH3KBP1, SYNJ1, SERPIND1, XYLT2, NOVA2, TUBB4A, KCNE2, ASB16, KCNJ12, KDM5D, CABP7, KCNG1, ARHGDIA, PIP5K1C, ATP2B3, SYNDIG1, FXYD7, DUOX2, CACNG8, PPP1R37, NUDT11, CLTCL1, GLOD4, PCSK1N, UNC13A, CSNK2A2, PNPLA5, MMP15, MBOAT7, FUT1, PAFAH1B3
Column: elife-70779-fig8-data2.xlsx-Raw_enrichment_results-Unnamed_1833
Caption: of the adjusted p-value of each term. See also Figure 8—source data 1 and **Figure 8—source data 2**  Enrichment results of the genes in the consensus module (colored ‘turquoise’)

Genes (96): DHX40, SHC2, SUGP2, FITM2, ENTPD6, RAB39B, CHAF1B, SHF, MAP1S, ANKRD54, KCND1, TULP2, SLC7A4, MYO5B, UBE2Z, SEZ6, NOS2, MTMR4, MAP7D2, CAMKK1, SLC23A2, ZNF814, IFNAR1, PPFIA3, MRM3, PNPLA3, TNFSF9, SCML2, PROSER3, MARK4, PRR19, ADNP, SRXN1, SLC9A5, GRIA3, GSPT1, STMN3, IGFL4, SCN4A, SYT4, WNT3, L1CAM, PIM2, DMKN, CSNK1G2, ZIK1, ATP2A3, CDC25B, SEPTIN5, DHDH, ALOX12B, TLK2, PIP4K2B, TMUB2, CHD3, OPRL1, PRNP, MRTFB, ZNF653, U2AF1, LANCL3, MAMLD1, CCDC157, RANGRF, PLPPR2, ATP9A, SNAPC2, ARK2N, SHANK1, ZFR2, MADCAM1, MAGED1, P2RX6, PNCK, LILRB5, EPN3, PIGT, GINS3, DBP, PCBP3, POLR1G, PAFAH1B3, CES4A, EXOSC6, BLOC1S3, MBOAT7, PPP6R1, FUT1, DEPDC5, FOSB, TMEM97, NF2, CFAP20, MAFG, TJP3, PEAK1
Column: elife-70779-fig8-data2.xlsx-Raw_enrichment_results-Unnamed_1834
Caption: of the adjusted p-value of each term. See also Figure 8—source data 1 and **Figure 8—source data 2**  Enrichment results of the genes in the consensus module (colored ‘turquoise’)

Genes (94): ZNF441, KCNAB3, ZSCAN1, ELAVL3, SLC9A5, DNAJC5, CDKL5, WFDC2, HCN2, XIAP, CLTC, NDRG4, SLC17A7, UBE2G1, NPHS1, CABP7, EIF1AX, SLC7A4, SCRT2, TMEM191C, MADCAM1, FAM156A, CDS2, BTBD2, RRP1B, ARMC6, GIT1, RTN2, KLK7, PHOSPHO1, SHISA9, TIMM22, ATCAY, PPM1E, ZNF530, DNAJC28, ATXN7L3, AARS1, SIM2, CAMSAP3, RNF215, SLC23A2, PDZD4, ERCC2, LRRC36, PNMA8A, NSDHL, LINGO1, SAMM50, ALOXE3, EXOC3L2, ZFP64, DHDH, MATK, LENG9, MYADML2, LOC102724200, EIF3L, ATP2A3, SETBP1, COL6A1, CTXN1, UPK1A, PANK2, CSNK2A2, YWHAH, LRRC37A3, GRIPAP1, VMA12, PYGB, NPEPPS, TTPAL, DYNLT3, OTUD5, MBD1, ARK2C, LHB, NDEL1, CYB561, DNASE1L1, TULP2, AFG2B, TMLHE, FOSB, GNB1L, BRSK1, PARN, KCNN1, TMEM145, LASP1, CACNA1G, FUT1, NLK, MOCS3
Column: elife-70779-fig8-data2.xlsx-Raw_enrichment_results-Unnamed_1835
Caption: of the adjusted p-value of each term. See also Figure 8—source data 1 and **Figure 8—source data 2**  Enrichment results of the genes in the consensus module (colored ‘turquoise’)

Genes (94): NOMO1, POLR1G, RTL10, FTCD, KIRREL2, MYH10, NOTUM, IL11, YPEL1, CTSA, TMEM97, CDS2, GINS3, SARM1, CORO6, SEC14L4, ZNF69, CHGB, SLC16A8, DCAF12L2, ABR, NLRP2, TSHZ2, POLRMT, ZNF512B, FAM110A, LASP1NB, TSPAN7, CACNG5, RTL6, LHB, NXPH3, RFPL2, KCNG1, ZFY, ALOX12B, CNKSR2, UBE2G1, ZNF134, MRTFB, FGD1, KPNB1, ARK2C, ST8SIA5, PDXK, HLCS, NMRK2, MAST3, C19orf73, HSD11B2, OPA3, TMEM191C, PNMA3, GOT2, AP3D1, RTN2, ST3GAL2, RS1, PKIG, TULP2, DNASE1L1, KLK10, SLC30A4, KCND1, ZFR2, ELAVL1, SKA1, TRIM37, MARK4, TFE3, IDH3A, PROSER3, DHDH, RUNDC3A, SCAF1, CALM3, GDI1, ACE, SLC25A42, MEGF8, LOC102724594, GINS1, ZNF653, HCN2, GART, LRRC36, CA10, RNF24, PTRH2, SPNS2, ZSCAN18, HES7, CCDC157, PRR36
Column: elife-70779-fig8-data2.xlsx-Raw_enrichment_results-Unnamed_1836
Caption: of the adjusted p-value of each term. See also Figure 8—source data 1 and **Figure 8—source data 2**  Enrichment results of the genes in the consensus module (colored ‘turquoise’)

Genes (96): RDH13, TTC3, TBKBP1, GATD3, CYP24A1, ECSIT, ZBTB7A, TANGO2, GP6, ZNF329, GRIPAP1, PDXDC1, ZNF671, PHLDB3, HSD11B2, DHDH, EFCAB5, CNFN, ATP6V0D1, KCNH6, PRMT1, NANP, MYBBP1A, PPFIA3, UBE2S, UNC119, SMG8, FGF22, SLC5A3, CACNG4, LHB, NPHS1, SYNE4, HAS1, RAC3, MAPK1, TRMT6, CDH8, SPOP, SPNS2, LINGO3, CHGB, NDRG4, KCNK15, SYN3, RSPO4, ZNF878, OSBP2, ZNF317, NUP50, PARN, RNF215, PDHA1, FOSB, VAC14, DCC, ZNF335, TGFBR3L, KLHL34, RBM11, CCDC120, USP9Y, ATCAY, ERCC2, HDHD2, TMEM184B, DNAJA4, ATP6AP1, CTXN2, ZFP92, SAMD10, BORCS8, CRK, ATP6AP2, CA4, RCVRN, SPATC1L, DACT3, ALOXE3, PLXDC1, MAGEH1, QPCTL, OPA3, PIK3R2, VMA12, FAM171A2, LIN7B, ATP9A, UBE2L3, POLRMT, UBL4A, VAMP2, ST8SIA5, SMARCA1, TOM1L1, ADRA1D
Column: elife-70779-fig8-data2.xlsx-Raw_enrichment_results-Unnamed_1837
Caption: of the adjusted p-value of each term. See also Figure 8—source data 1 and **Figure 8—source data 2**  Enrichment results of the genes in the consensus module (colored ‘turquoise’)

Genes (97): LARGE1, SLC12A5, ZNF814, USP51, NMRK2, LOC102724594, ATP2B3, SLC17A7, DUS1L, SEC14L4, PALM, PPM1F, SLC6A4, ZNF544, GAS7, CTCF, MYBBP1A, EPS8L1, SLC12A1, COX11, CREB3L3, MRPL10, DOP1B, LHB, G6PD, FAM117A, CASK, QPCTL, ZNF628, CPT1C, HES7, SNAPC2, SMPX, PRNP, PFAS, MCTS2, MBD2, NPIPA2, ZNF441, CFAP410, DOK5, FGF22, CCDC188, APPBP2, CCDC47, RDH13, LIN7B, NCAN, ATP6V0D1, RAB3A, YPEL1, TMPRSS9, FOSB, NRIP1, CTIF, TMX4, LRRN4, STRN4, MEIOC, TMEM74B, CACNB1, PHLDB3, ZNF563, DMWD, DDX3Y, SH3KBP1, RTN2, CRABP1, RIMS4, SIRAL2, DYRK1A, BEAN1, PIGS, TFE3, XPNPEP2, SLC43A2, PCNT, HDHD2, ZNF575, ALKBH6, GOT2, KIRREL2, INPP5J, OR7D2, ALOX15, GDPD1, ZNF649, CALB2, C19orf73, WDR45, NOMO1, CACNG1, SARM1, KCNJ4, ZFP64, RRN3, GDI1
Column: elife-70779-fig8-data2.xlsx-Raw_enrichment_results-Unnamed_1838
Caption: of the adjusted p-value of each term. See also Figure 8—source data 1 and **Figure 8—source data 2**  Enrichment results of the genes in the consensus module (colored ‘turquoise’)

Genes (97): MBTPS2, PNCK, PDE4C, EEF2, PPM1F, SIRPA, ZNF878, PHLPP2, CTIF, ALOX15, YPEL2, ZNF615, CDH8, KCNJ6, DYM, UTP14A, FASN, DBF4B, RANGRF, SSBP4, BCAS3, UTY, ZNF559-ZNF177, JOSD1, TOMM34, ELAVL1, ZSCAN1, TOM1, CMTM1, DMWD, CCDC106, ZNF74, CDH22, DRG1, SCO1, SLC9A7, PLPPR3, TPX2, CHRNA5, IKBKG, RILP, RBM11, CARMIL2, STAC2, CTCF, LRFN3, AP2A1, C19orf73, CHAF1B, G6PD, MAGIX, WDR7, MYPOP, EIF1AX, ZNF575, LIN7B, RTN2, PPFIA3, GTSE1, HLF, CLIP3, GH1, PLCB1, SCAF1, OPA3, NF1, HAPLN4, NOMO1, GLTPD2, PSMD12, SEC14L6, KAT7, NCAM2, XRCC1, CBLN4, BMP2, RSPH14, CYP24A1, SUMO3, PDXDC1, PPP1R12C, GNG7, SPIN3, PALM, ERVK3-1, FKRP, SP6, CCDC120, ALDOC, DHPS, PEX26, ZNF69, VAMP2, CDS2, ANKRD24, DUT, NPIPA5
Column: elife-70779-fig8-data2.xlsx-Raw_enrichment_results-Unnamed_1839
Caption: of the adjusted p-value of each term. See also Figure 8—source data 1 and **Figure 8—source data 2**  Enrichment results of the genes in the consensus module (colored ‘turquoise’)

Genes (97): DNASE1L1, NEUROD2, QPCTL, NDEL1, FBXW9, TMSB4Y, SPIN2B, B3GALT5, PLCB1, EPN1, PARD6A, ZSCAN18, PPFIA3, MISP, CERK, PDXDC1, SLX9, ADPRM, TP53RK, SCARF2, BMERB1, CDK16, RRN3, PTCHD1, RPA1, SYS1, PPP2R1A, SYP, ZNF562, SSBP4, METTL2A, PNPO, PRMT1, XRCC1, ADAMTS10, KPNA2, PFAS, GLTPD2, SYT5, CARMIL2, ITGA3, SYNE4, MYPOP, OPA3, DOK5, TUBA8, MINK1, RBFOX2, FAM222B, COPS2, R3HDM4, SHD, BEAN1, CMTM4, GNAZ, ELL, TM6SF2, UNC119, CHGB, WDR45, ZNF280B, LRRC37B, SCN4A, LIPG, NOVA2, SLC35E4, CHRNA3, ZNF821, CSNK1D, EIF4ENIF1, APP, ZNF563, MMD, ST8SIA3, SLC17A7, ADAM11, NPAS1, ZSCAN22, XKR7, DNAL4, IRGQ, MPP1, PAK5, DHX40, C19orf73, ZNF878, RAE1, ZNF529, DIRAS1, ZBTB7A, SLC25A14, KLHL34, SIM2, STK35, ATF5, IKBKG, NRIP1
Column: elife-70779-fig8-data2.xlsx-Raw_enrichment_results-Unnamed_1840
Caption: of the adjusted p-value of each term. See also Figure 8—source data 1 and **Figure 8—source data 2**  Enrichment results of the genes in the consensus module (colored ‘turquoise’)

Genes (96): IRGQ, NFE2L1, ZNF544, HLCS, EIF2S3, FSD1, THOP1, OSBP2, FOXK2, AP2A1, RGS9, CLTC, NOVA2, TAFA5, CMTM1, DGCR6, PRDM15, PGAP3, PLPPR3, REX1BD, PLCB4, ABCC1, MYO5B, KISS1R, RSPH14, NOG, MINK1, QPCTL, DHPS, PIGT, USP11, SLC17A7, PIGS, ZNF584, ELL, ADARB1, USP25, PPP6R1, ARSG, CBLN4, BBC3, NOP56, BMERB1, KLHL22, MAP2K4, DEPDC5, DKC1, CA7, EFTUD2, RTN4RL1, ZNF845, ANKRD24, PIN1, RHOT1, RANGRF, ZNF473, HS6ST2, PDK2, PARD6A, SNAP25, RASGRF1, ADAMTS5, PPP5C, SYP, BRCC3, DMWD, SCAF1, KIF3B, MYH10, BCR, GFOD2, GALK2, C17orf107, TRMT6, FLOT2, PMEPA1, ALKBH6, LYPD5, NPTXR, SULF2, ZNF317, ZNF382, PSMD7, CACNA1F, FOXRED2, ZXDB, RRN3, TLK2, ZNF563, ZNF582, NEDD4L, MBTPS2, PPFIA3, ATP6AP1, TNPO2, YJEFN3
Column: elife-70779-fig8-data2.xlsx-Raw_enrichment_results-Unnamed_1841
Caption: of the adjusted p-value of each term. See also Figure 8—source data 1 and **Figure 8—source data 2**  Enrichment results of the genes in the consensus module (colored ‘turquoise’)

Genes (96): MED16, DHRS13, MPND, ALG12, CLIP3, TANC2, ZNF585A, RRAD, NOMO3, C20orf203, DHPS, RCVRN, CMTM4, DGKE, CBX6, PPP5C, ZNF667, POLR2E, ISM1, ZNF556, GDI1, RTBDN, PTRH2, CHODL, PTPRA, TMEM59L, ABCC1, MYPOP, SHD, GRIK1, PRMT1, CAMTA2, SSTR2, PAK5, ZNF559-ZNF177, ERVK3-1, ZNF132, DPH1, ARHGAP44, KCNC3, CILP2, BMP2, SHFL, GPC3, DMWD, RHBDL3, BRCC3, PSMD3, MEIS3, ARHGEF9, RAB40B, REX1BD, PDK3, PTCHD1, ZNF222, CYB561, ZNF41, PI4KA, ANKRD34C, CACNG2, BRSK1, RAB22A, KCNB1, C17orf107, DRICH1, PCBP3, LYPD5, ACBD4, CACNG5, GLG1, GNAZ, NPIPA5, DRG1, WFDC2, GFOD2, THAP11, GRP, SAMD14, RAB39B, ATF5, AURKA, NDEL1, CACNA1F, YWHAH, MYADM, MBD1, FBXW9, SLC37A1, DTWD1, SCAF1, PNMA8C, ALDOC, DYRK1A, CLTCL1, UBE2Z, USP27X
Column: elife-70779-fig8-data2.xlsx-Raw_enrichment_results-Unnamed_1842
Caption: of the adjusted p-value of each term. See also Figure 8—source data 1 and **Figure 8—source data 2**  Enrichment results of the genes in the consensus module (colored ‘turquoise’)

Genes (95): ANKEF1, TNPO2, SYN1, CES3, PVALB, ZNF875, AKAP1, THAP11, CBX7, TASP1, UBL4A, SLC27A2, CA4, FAM222B, TIAM1, SLC8A2, CPT1C, RFPL2, MYPOP, CTSA, UBXN6, TMX4, PNMA8A, VAPB, MAST1, C17orf75, COL6A1, CA7, RNF152, TBCD, ACOT9, ZNF426, ZFY, PHOSPHO1, ZSCAN22, ZFP28, MOV10L1, ZNF57, TMEM59L, GAS7, KCNJ6, CYB561, EDC4, BMERB1, SGSM2, ZFP3, SNAP29, ZNF324B, PISD, IL11, ZNF222, WDR4, NOMO3, PRMT1, CBARP, BCR, MOSPD1, VPREB3, RAB39B, HEXIM1, CACNG4, NCAM2, SEZ6, LANCL3, ANGPTL6, CSTF1, ELAC2, CACNG8, FSD1, GARIN5A, ZNF567, CAMTA2, HOMER3, ZNF473, ZNRF1, PBX4, R3HDM4, TMED3, SEPTIN5, CALM3, ZNF223, COG1, DNMT3B, PTGIS, ACE, CLCN5, AVP, MSL1, MYH10, DCC, NOVA2, AMER1, PPP1R9B, PPP1R3F, SKA1
Column: elife-70779-fig8-data2.xlsx-Raw_enrichment_results-Unnamed_1843
Caption: of the adjusted p-value of each term. See also Figure 8—source data 1 and **Figure 8—source data 2**  Enrichment results of the genes in the consensus module (colored ‘turquoise’)

Genes (95): FARSA, ZNF470, DDX28, ZNF324, RAE1, NUP88, GABPB1, PSMD12, RAPGEFL1, GGT7, ASPDH, ZNF223, RTBDN, NDUFAF5, PANX2, NOVA2, XYLT2, ZNF208, ZNF570, AP2A1, EIF2S3, LARGE1, QTGAL, RCVRN, ICAM5, SUGP2, KCNH6, TLE6, G6PD, APP, DACT3, ZFP3, ZNF562, MPND, ACE, ELK1, HEXIM2, B4GALT5, ZFY, RRAD, KCTD17, KISS1R, MINAR1, FLOT2, GIT1, MBOAT7, NXPH3, P2RX6, KPTN, SNAP25, RAB37, CES4A, PKNOX1, ZNF829, PRR14L, ZFP1, APPBP2, NUDT10, MBD2, SYNGR1, ZNF584, RTL8B, ZNF235, XK, UTY, VPREB3, CPT1C, UBOX5, GNAS, RTL10, ZNF335, TIPE1, MIS18A, PPP5C, ABCC1, NPIPA7, GARIN5A, AR, TSPOAP1, DCC, PLCB1, ADORA2A, EDC4, PSMD11, SPATC1L, EFNA2, SCO1, UBE2S, IGSF5, KLHL26, PNMA8B, MNT, RELCH, COX10, USP27X
Column: elife-70779-fig8-data2.xlsx-Raw_enrichment_results-Unnamed_1844
Caption: of the adjusted p-value of each term. See also Figure 8—source data 1 and **Figure 8—source data 2**  Enrichment results of the genes in the consensus module (colored ‘turquoise’)

Genes (95): U2AF1, CRTC1, NUDT11, ISM1, AP2A1, ATF5, SLC9A5, PDK3, KPNA2, CCDC47, ZGLP1, UBXN6, PCNT, ADPRM, POLR2E, NOMO3, SLC7A4, HS3ST3B1, ZNF628, ZNF132, ARNT2, CALM3, DDX28, PAK5, ARMC6, CALR, MBD2, TOM1, RTL8C, FADS6, CORO6, RAP1GAP2, ZNF569, YWHAH, DMXL2, ST8SIA3, ZNF540, NUP88, CDK5R1, STRN4, PMEPA1, SPOP, ARVCF, FMNL1, IGFL4, LILRB5, TMPRSS6, PNMA8C, TMSB4Y, ADCYAP1, NUDT10, PCP4, EDN3, ASPDH, PIN1, IKBKG, SLC2A11, LRRC4B, APC2, ADAMTS5, UPB1, VSTM2B, DYNLT3, FTSJ1, KCNH6, CES3, TNFRSF11A, DHRS13, SLC12A5, EPN3, WIPF2, ZNF235, GNA11, ADAT1, MTMR4, FASTKD5, PJA1, ZBTB45, ZNF285, SPATA2, GSS, TINCR, BCAS3, URB1, ESRP2, MAST1, GAS7, NPIPA9, DENND6B, NAPA, RPAIN, MACROD2, NPIPA7, SMIM17, MGAT3
Column: elife-70779-fig8-data2.xlsx-Raw_enrichment_results-Unnamed_1845
Caption: of the adjusted p-value of each term. See also Figure 8—source data 1 and **Figure 8—source data 2**  Enrichment results of the genes in the consensus module (colored ‘turquoise’)

Genes (92): PEG3, ATF5, RASD2, PPP5C, KAT7, SLC25A42, LYSMD2, CDH22, METTL2A, DACT3, NEDD4L, HOMER3, ZNF233, ZCCHC2, FKRP, NPIPA9, LPIN2, ARSG, ASIC2, SAFB, ZNF229, LSM14B, SGSM1, LRRC4B, SEZ6, SHANK1, TSPAN7, ZNF541, CDC6, LENG9, KCTD2, PLK5, PORCN, ANKEF1, LRRC36, CACNA1G, ADORA2A, CELF5, GH1, ZNF473, PLA2G15, SCO1, ZNF286A, SSTR3, RAB27B, PITPNM3, TMEM191C, LZTS3, P2RX5, SEMA6B, SLC6A4, FARSA, CCDC47, TASP1, CEMIP, CBARP, C19orf12, MAP2K4, ZNF324B, FDX2, SMIM10L2B, SYNJ1, CCDC106, DKC1, DDX3Y, LANCL3, GSPT2, MMP24, ZNF540, CES4A, CALR, VAT1L, ESRP2, BCAS4, IL17RA, NALF2, RRP1B, SHFL, SBF1, ZCCHC3, PCSK2, MIEF1, PPM1E, RAB22A, PRDM15, RAD23A, HEMK2, RFPL2, TANGO2, PNMA8A, MAP3K14, RPAIN
Column: elife-70779-fig8-data2.xlsx-Raw_enrichment_results-Unnamed_1846
Caption: of the adjusted p-value of each term. See also Figure 8—source data 1 and **Figure 8—source data 2**  Enrichment results of the genes in the consensus module (colored ‘turquoise’)

Paper: PMC9005191 (part 133 of 167)
